Gene lists read by software from the paper's tables and supplementary files (Rummagene). Names were converted to human gene symbols, whatever the organism studied; row order is not kept.

Genes (828): ATG9A, FUNDC2, DBN1, CBX8, MECP2, MTA1, RBM15, CIZ1, MPV17L2, GYG1, CDC42SE1, ISCA2, ARIH1, TMEM183A, RBM6, CCDC71, ANTKMT, MBNL1, PI4KB, RUSF1, YDJC, IST1, DESI1, CTBP1, HES1, S100PBP, BLM, NCOA4, NGRN, CHAC2, MATR3, RGPD4, CMTR1, POLR1B, SF3B3, CALM1, ITPRIPL1, SLC5A6, ZNF584, DDX11, RAC1, ZNF689, CHST10, PIM3, DNASE2, TBP, IGHMBP2, SETDB1, TRAPPC2, IFNGR1, GLMP, EMC1, TRIM24, HPS6, FNTA, CAPZA1, SOCS2, UMPS, PPP1CB, DNAAF3, ZNF562, ADPGK, TMEM11, HARS1, PPFIA3, YWHAH, ZDHHC16, AAR2, FANCE, ASNSD1, NUP98, SLC7A5, GCDH, TRIM11, LYRM4, GTF2H1, ARHGDIG, PPP2R5B, PCGF6, TUBG1, SCO2, DCTN4, SMIM15, EIF4G1, DMAC2, TFDP1, DDX54, RNF185, DDX21, PYURF, RELA, TTC1, CD59, BACE2, NFKBIE, PYCR3, SMPD4, PRRC2C, NBPF14, PALB2, RBM4B, EIF4G2, FRAT2, COPS8, TSC22D3, COCH, RUSC1, AXIN1, PEF1, ENOPH1, SIRT7, MCRIP2, FZR1, TIMM23, CENPB, NAA60, NUP42, GNAI3, PHB1, TIMM22, ZNF212, RAB28, PRPF4, ZNF764, NRARP, C1orf122, MPLKIP, SEPTIN5, OAZ2, TSPAN17, CKAP5, MAST2, CD276, ILF3, SRPK1, PAQR4, NET1, CCM2, LDB1, POMGNT2, ADCY6, INPP1, INTS5, QSOX1, INTS14, SSU72, ATG5, PITX1, NXT1, EOLA1, ZNF777, TRIM13, CSNK1G2, DHCR7, MFSD12, FEZ2, BTBD1, MOCS2, ORMDL3, PRKRIP1, RPL37, FANCI, SNX5, HTD2, DNAJB6, MID1IP1, TSEN34, HGH1, COA7, SCARF2, RBM26, EOLA2, ASB6, ORC5, ZNF337, HOXD11, IER5, RTCB, RPRD1A, SPR, TMEM121, DDX23, CTU1, RAD51, PPP2R2A, CKB, NUDCD3, CRK, KIF1C, BRSK2, SGSH, UQCC4, KCTD5, MIEF1, ATAD3A, PLOD1, SCO1, EIF1AX, GART, VOPP1, VPS37B, PPP6R2, ZNF22, RPA1, SYNGR2, SEC23A, SCOC, DDX49, GTF3C1, CCT8, TSPYL1, WDR5, SCARB1, FLT4, TIMMDC1, CHAC1, NUP62, ZNF48, LRRC14, ZNF408, SNX22, SLC61A1, RPAP2, FBXL12, CARS1, PRPF40A, MAD2L1BP, GNB1L, TOR3A, NT5C3A, NBPF8, YTHDF1, PPM1D, SGTA, INKA2, TRABD, NAGLU, KTI12, MPHOSPH10, DHX15, RMND5A, DNAJA1, ARL1, PARP1, SAR1A, ATP6V0E2, FERRY3, LRFN4, CD99L2, DCLRE1B, CENPP, HES4, HROB, CBR3, MED15, ZNF398, DPH3, RRP1B, RPS6KA1, GRWD1, P4HB, CSNK1E, KNOP1, HSPA13, SMIM12, JUND, BTBD2, NABP2, MIGA2, ZNF200, ENTPD6, SH3GLB2, SRPRA, DHRS4L2, AP2A1, IP6K1, AHCYL1, RRP8, BRD9, TUBA1C, ESS2, PLCG1, HMGN4, KIAA0930, TRMT61A, GAS6, ZNF146, NTPCR, MCM3AP, TAB2, ADAR, G3BP2, CDC34, RNF121, SERBP1, AMPD2, TMEM230, BCL2L13, USP1, HJURP, GEMIN7, CHPF, CDK17, TRMT10C, TBCB, UAP1, JPT2, ABHD10, ILK, STMP1, SRSF7, MAPKAPK3, TGFB1, MSH6, MICALL1, GATAD2A, FKBP10, DHDDS, KIFC1, HLA-B, ATPAF1, RDH11, PSEN1, RAB9A, ARIH2, CUTC, SMG8, MPP3, HSF1, SLC25A10, DDX10, RAD1, DDX3X, GID8, CIAO3, PANK2, MIOS, PSKH1, ARGLU1, BLMH, DPH2, XRN2, SLC35G2, POLR1D, FAM86B2, CTSB, DDX59, SKIL, HDHD5, HLTF, DYNC1LI1, HADH, PPP4R3A, CAND1, TASOR, ZZZ3, RGS14, TRIP12, TBC1D10A, ACLY, PVR, C19orf12, RNF157, SEC61A1, STARD7, LRRC47, H2AC19, HS1BP3, EXOSC2, C3orf38, PNMA6A, GTF2F1, LSM10, SCML1, KCTD10, JUN, UBC, ACADM, IFT20, NUP205, ABCF2, CEBPG, PGRMC1, TMEM97, MGAT2, HIBADH, C11orf68, ZNF324B, ABRAXAS2, ARSA, GON4L, SMO, CENPS-CORT, LRRC40, NSUN5, ZBED5, HOXB9, MLLT6, PPP2R2D, TLK2, RPN2, ADCK2, FASTKD5, INIP, SLC35B2, AP5B1, TMEM14B, RPP25, LTBP3, STMN3, TMEM161A, RIMKLB, RBM38, KAT7, MGME1, NUP50, SC5D, ANKRD16, RNF166, SUZ12, ALKBH5, H2AZ2, UQCRQ, ETF1, MIEF2, ZNF232, B3GALT6, C14orf119, SHLD2, CKAP2, BRF1, IPO9, RFT1, CIRBP, UBAP1, TMEM101, PWWP2B, PCID2, ARL14EP, MAF1, TPT1, ZNF302, AMFR, MOAP1, FAHD2B, ZNF706, HMX1, ANKLE2, MCL1, PKN3, POLDIP2, AUNIP, PEX10, ASF1B, RGPD8, SDF4, NEK4, RNF41, PGAP4, FAM133B, UBB, RBM12, FAAP100, DCTPP1, ZBTB1, THAP3, ATG13, TMPO, MRPL12, JUNB, DCUN1D2, RPL13, MANEAL, PIGH, DDIT4, APMAP, DHRS13, BZW2, INO80C, SEPHS2, YEATS4, MDM2, CMSS1, NDUFAF7, USP10, MRGBP, METTL13, SLC25A38, SNAPC5, GEMIN4, KEAP1, PRR7, CDK20, ACOT7, DDX19A, MSTO1, RPP25L, CDC6, PRKACA, SDHAF2, CUL1, TRIM37, MRPL50, ACAA2, CDCA4, THAP12, CALM3, PLS3, LRRC42, YTHDC1, ZCCHC3, FOXK2, MRPL10, KAT14, NUP210, NAT9, DNTTIP2, GPN2, PRR14, UBE2J2, CUEDC1, TAF5L, TRAF4, UBL4A, TIGD5, PRKDC, TRIM65, SLC66A2, CHTF8, DUSP14, SLC25A19, ZNF787, MRPL57, ZNF195, TMEM129, RCN1, ZNF821, ZNF771, UBTF, APBA3, DPH7, BOD1, DEF8, BYSL, SURF6, YPEL3, RNF138, PIGBOS1, RAB5IF, METAP2, ANXA5, HYAL2, EIF3A, ZCCHC10, CREB5, DERPC, PACSIN2, UPF1, NOL6, LSS, CCNL1, CSNK1D, MANBAL, TNFRSF10B, GNA11, TFE3, HDAC6, YIPF5, NOC3L, SLCO4A1, MED25, NBPF20, FAM86B1, MRPS25, API5, AGBL5, ID3, SESN1, DNAJC5, PNO1, DDB1, SWSAP1, ATP6V0D1, RBMX, GMPPB, TAF7, H2AC20, MAP3K7, CDKN2A, ZNF703, NBPF9, C8orf82, EXT2, PHC2, NCLN, MBD1, EXOC7, IQCC, ANAPC2, PPP1R35, MPST, PPM1M, CKAP4, RETREG2, BCKDK, TMEM250, NME4, TMEM115, TCTN3, FAM32A, KCTD2, TNIP1, RAB40C, MED22, GCC2, RAD9A, GGA1, NECAP2, CLIC4, PTK2, ZBTB2, EIF2AK1, ACSF3, USF1, ZNF282, TACC3, EMC4, ZNF324, NIFK, CDC7, ABCF3, UQCC1, E2F3, GSPT1, ANAPC11, PSMD7, HSPH1, CKMT1B, UBE3D, NISCH, APEX1, HAPLN3, JAGN1, B4GALT7, BTN2A2, TAF11, FAM120B, PTP4A2, INTS15, LRP3, CANT1, IPO5, PMPCA, CEBPA, DEXI, TYSND1, TRUB2, ADAT3, FASN, MRPL34, ELAVL1, RRN3, DDX20, BAZ1B, KLHL22, CYFIP2, STAU1, RCOR2, SRP72, RPUSD4, BTN2A1, FHL1, CD2BP2, BTBD6, TMEM43, KRCC1, HNRNPH3, STK16, RSRC2, LUC7L3, NKX2-5, EIF4B, VDAC1, POLR2D, GRHPR, TRMT61B, SUGP2, CRKL, ATXN7L3, SETMAR, CTDSP2, EMC8, TTC38, GORASP2, PIAS2, CEPT1, RAF1, ASCC3, FSTL3, BOLA1, DAPK3, ALG12, CYB561A3, ATG4B, HACL1, H1-0, METTL3, CD320, RANGAP1, NADK, ZNF622, SEPTIN7, H2AX, FLYWCH1, MOGS, TOP3A, UQCRFS1, ZNF746, MKRN1, SDC1, HOXB6, RBM15B, DDX28, TRIB3, BMI1, PTRH2, MRPL36, WDR45, WDR6, BRAT1, PDIA3, HTRA2, NDC1, RAD52, POM121, SLC25A11, CCDC90B, TOE1, ZNF3, DAZAP1, PUSL1, PGF, ALG3, POMT1, NAMPT, HAPSTR1, TMEM177, SLC1A5, COQ10A, PMM2, ANKZF1, YY1AP1, CEP55, RRP7A, MNX1, ARL4D, HNRNPA0, SLC25A33, H2AC25, SLC25A28, MTG2, TUBB2A, SUV39H2, BCLAF1, ZNF500, RTKN, PDIA6, MTFMT, ZC3H11A, TFEB, WDR45B, CEBPZ, ACTR10, BTG1, PICK1, WIPI2, ZNF79, FAM199X, GIT1, TRAF2, TMEM259, TMED1, C18orf21, TIMM8B, ARAF, EIF2S3, MRFAP1L2, TXLNA, GHITM, RNF19B, FOXRED1, C19orf53, FURIN, MAPK8IP1, NAP1L1, MARCHF7, COMMD5, ENAH, MUL1, CCDC137, POLR3H, ELF2, FAM89A, ZNF57, ISG20L2, AKIP1, CHFR, RNASEH2C, ACTB, MRPL45, MGAT1, ZW10, MRPL41, SERP2, ZNF687, SLC3A2, CDCA5, RNF114, DHCR24, PDRG1, OGFR, CDK2AP2, UNC119, COA3, LSM8, TIMM29, THAP11, SLC39A7
Column: 41467_2025_57490_MOESM7_ESM.xlsx-1-Unnamed_16

Genes (339): ZFP90, SKA3, GPI, CRACD, HSPH1, RCAN2, TAOK1, MMP16, GGA2, DNAJB6, IBTK, MYO9A, ZMYM3, EXTL2, PARD3, TRRAP, ATXN7L3B, NBPF26, RMP64, TTLL5, KIF5A, SMAP1, NHERF1, DAZAP2, TGOLN2, HMG20A, ENSA, HNRNPUL2, LRP1, EPHA1, UMPS, PRR14L, NPEPPS, SCAMP5, PHIP, ZFAND1, ABHD12B, SMG6, GDI1, NCSTN, APOL2, BTF3, ZNF493, MRPL42, MTMR12, FADS1, SLC2A14, HMGA2, MSN, PKNOX1, SLC25A23, PRRC2A, AFF4, FKBP5, CSNK2A2, MED20, CD59, GDE1, HEPH, SLC27A3, UNC5D, IGSF3, CHST6, DRAM2, ZNF106, MKI67, FMR1, BTBD6, EXOC4, NOL6, ZC3HAV1, ASPM, MMP2, SEPHS2, DNM1L, SEC16A, MIEF1, CEMIP2, FBLIM1, KMT2D, MLEC, RAB11A, SPEN, KIAA0319L, LOXL2, PEAK1, MPRIP, TXNDC12, USP5, ENOSF1, PEA15, STIMATE, NUP188, HMGCR, EYA3, DELE1, YWHAB, CCDC51, LARP4, LARGE1, ZNF737, ABLIM1, MIS18BP1, AGPS, EVI5L, CDC25B, PTTG1IP, POLR1B, PIP4K2B, MIDEAS, TRIM37, DHRS13, DENR, EIF4G3, ELMOD2, RAI14, MBD6, OLFM1, RPRD2, SMC2, KIF5C, LITAF, MLLT11, MFAP1, PPRC1, BRD3, CD46, CXCL12, FGF11, FRAS1, ANKRD11, IPO11, LSM2, NAA15, NOM1, SNAP23, DPY30, FTO, CIAPIN1, BPNT2, TMEM170A, AP2B1, APPL1, TRAPPC11, MICU1, DOCK1, AIF1L, MYL9, EIF2AK2, HSPA4, PAN3, FHL1, EHD2, GFPT2, DPYSL2, PMEPA1, EARS2, BRD9, TYW1, CCDC152, SLC17A5, KXD1, SF3B3, RBBP4, NRF1, IQGAP1, MARS2, COL5A2, UBE2L3, CDC50A, NFATC3, KPNA4, GJC1, BRK1, HDAC3, CS, ITGA6, LOC122455342, ANKS6, AP1AR, TPP1, PPP6R3, NUFIP2, UNC13B, KIT, GNPNAT1, LGR4, TMEM245, HIF1AN, NSG1, LRBA, PDPR, RNF125, AGFG1, PRR11, RBSN, GSTP1, PGRMC2, QKI, PRCP, MAP2K4, CPNE3, ATN1, TRIM2, STK35, TVP23B, SOD2, SHISA5, GNS, ITPK1, CPD, ATP11A, TACC3, ARNT, RPL27A, ACTR1A, ORAI1, UGCG, POLR3D, SH3PXD2B, BCL9L, CDS2, BTBD3, EML4, TP53I11, DNM2, FOXK2, APMAP, KRAS, MRPS14, PELP1, TSPAN31, SLC16A2, OTUD4, LBH, ZNF134, TMEM177, HAPSTR1, PCNX4, NLGN4X, AKAP11, BCL7A, FBXO10, CSE1L, MTG2, ESRP1, FGF2, ZNF589, FKBP1A, PRKACA, PTBP3, DCTPP1, ZBTB44, PRRC2C, RNF41, MAN2A1, ANKRD17, NXN, TRAF5, SON, ARF3, ATP6V0E2, STX3, BIRC5, CELSR2, NANOG, STRN4, VLDLR, ACVR2B, COPS7A, TRIM33, PTPN14, KLRG2, C18orf54, NT5C2, SUN1, IPO8, NGFR, PEX19, ITPA, PPP4R2, INAVA, NCOA4, ARID4A, ZDHHC22, DICER1, ATM, RREB1, SMARCD1, AHCYL2, TNRC6B, SEL1L, CCNI, SMG7, CCNK, TENM3, KMT2B, MB21D2, AIMP1, MOAP1, CPS1, RPS2, ATRN, PABIR1, SIAH2, RALB, SRSF10, SPARC, NBPF1, DCTN5, PSPH, PRPF4, MMP24OS, ADIPOR2, CREB1, RPS6KA2, SELENOP, POLE3, ZFP36L1, GTPBP6, MCU, NYNRIN, PGPEP1, VANGL2, TYW3, GLB1, MRNIP, OSBPL8, IGFBPL1, LSG1, POLR2A, KIAA0232, SLC19A1, MAGT1, BHLHE40, RALGAPA2, MAN1A2, UBQLN2, CARMIL1
Column: 41467_2025_57490_MOESM7_ESM.xlsx-2-Unnamed_16

Genes (155): MRM3, TUBA1C, IPO13, CKAP4, STC2, ZNF324, SDHAF1, MYO1C, COCH, PPP1R35, FKBP10, CYREN, CHTF8, BTN2A1, USP10, MRPS27, TOR1A, UPF1, ZNF7, NECTIN2, SERTAD1, HYAL2, SMPD4, LSM10, ISL2, PMPCA, RBM4B, IRF2BP1, CCDC71, HOXD13, EOLA2, SLC35G2, ZNF561, NEFM, MSH6, CCNQ, FOXK2, ZNF764, MBTPS1, CHAC1, DDX23, DONSON, AGAP9, NBPF10, VPS37B, RPP25, TLCD3A, KIFC1, GON4L, CHFR, ZBTB2, TAF5L, BTN2A2, TDP2, URB2, EIF1AX, CHAF1A, WIPI2, DHCR24, CCDC71L, SRRD, CEBPZ, ZBED5, BTBD1, YTHDF2, NPIPA6, SLC37A3, DEGS1, RMND5A, SLC33A2, NBPF20, B4GAT1, C14orf119, PDXDC1, ZNF146, NAGLU, ZCCHC3, UBC, ZNF195, SCO2, DHCR7, TP53BP2, TP53RK, MCAT, PRKACA, THAP3, YDJC, PODXL2, MESD, TCTN3, REPIN1, NRARP, TRMT10C, NBPF9, ZNF57, OBI1, TUBB2B, YIPF5, ZNF562, FAM89A, MRPL36, GRWD1, TMEM129, FAM32A, ABCA3, MGAT1, POM121, FBXL19, CDR2L, SPR, FSTL3, ZNG1E, TBL2, TIGD5, IRS4, JAGN1, SMIM12, C3orf38, B3GALT6, ANAPC11, POM121C, NUP62, H2AC20, FNTA, ZNF274, HNRNPA0, ATAD3A, PVR, ST6GALNAC4, UQCRQ, SLC7A5, TMEM14B, ZNF746, TRRAP, WASHC1, FLT4, POLR1B, JUND, FOXC1, HTD2, CAND1, ZNF324B, ZNF302, RBM15B, BLOC1S4, PRCC, DDX49, NBPF1, MIEF1, NBPF14, PI4KB, ARHGAP22, CRK, RRP1B, PYROXD1
Column: 41467_2025_57490_MOESM7_ESM.xlsx-3-Unnamed_16

Genes (790): PHF2, RABGAP1, SLC35A1, AUH, RAB23, ZNF3, COL26A1, RNF217, PRRC2B, TYW1, FKBP9, KDM6A, MTFR1, PLEC, TPBG, AOPEP, IFNGR1, NUS1, CCDC126, RCC1L, TAB2, DNAAF5, BAG4, LSM1, NRF1, ZHX1, DSE, IQCE, NAMPT, PPP2R2A, LYRM2, FOXK1, SLC16A2, FBXO16, STK26, KLHL7, COMMD5, MTAP, FKBP14, BRD3, TMEM64, UNCX, PRDM13, PTBP3, RNF146, ZBTB2, TSPYL1, KLF9, ATAD2, AKAP7, NOL6, MCPH1, SLC20A2, BCL7B, TNFRSF10B, TIAM2, NRCAM, EXT1, POLR1F, CAAP1, SYBU, MIOS, TMEM38B, HEY1, TSC1, CTSB, HACE1, MOXD1, LOXL2, HDAC2, TRUB2, STK17A, ERICH5, LEPROTL1, ZIC3, PBX3, PDGFA, ZNF79, SLC31A2, CASD1, SLC39A14, CLDN12, ZCCHC7, ZNF510, POFUT3, SMURF1, NFKBIE, FANCC, NUDT10, VPS13A, TIMM8A, ZNF674, SARAF, PTPDC1, PRPF4, STMP1, ZNF107, LMX1B, RNF139, PUDP, TP53INP1, SMC1A, EPM2A, ERCC6L, CRAT, KLHL9, MOB3B, DENND4C, KBTBD2, DPY19L4, ZER1, NACC2, KLHL15, CNTLN, EXOSC2, SMC2, ARFGEF1, ESYT2, SNAP91, LRATD2, HMGN5, YTHDF3, RNF19A, TMEM203, UBN2, SLC25A27, DAB2IP, PABIR1, GCLC, VEGFA, MLXIPL, FAM156A, SCAF8, RDH10, PDCL, CHM, MANEA, UBE2V2, TMEM185A, PPIL4, WRN, MFHAS1, ZNRF2, HOXA4, PHACTR2, PM20D2, ZNF713, NBN, WIPI2, ZNF16, ASAH1, ZBTB43, RASA4B, REPIN1, PHTF2, KIAA0408, RTL8C, MTRES1, SNAI2, SKAP2, MAD2L1BP, PERP, PURG, TRMT10B, PLCXD1, ZNF212, STOM, CUL1, SLC16A10, UBQLN2, DAPK1, RTL8B, RAB9A, INIP, DNAJA1, MAFA, UBE2J1, STEAP2, KIF4A, INPP5E, EFR3A, ZNF138, SERAC1, FAM120AOS, EGFR, TOPORS, CAMSAP1, ZKSCAN5, PRKAR2B, ZBTB26, RPS6KA3, STXBP5, FBXO30, ZBTB24, LSM5, DOCK11, NOD1, FAM184A, MRPL50, MCM9, VMA21, RRAGB, GCC1, MATCAP2, UBE2W, LAMB1, ULBP3, RASEF, FNBP1, PAXX, MECP2, WTAP, PLPP6, CNTNAP3, LMBR1, F8A1, AKAP17A, RXRA, FAM156B, ZCCHC12, AARS2, ANKIB1, ZNF81, CNKSR3, JAK2, KIF24, NUDCD3, GALNT12, AP1S2, MAN1A1, CUX1, ALG13, BNIP3L, KANK1, RIPK2, WDR27, TRRAP, LYN, ADCYAP1R1, SLC35F1, PNMA2, COBL, CENPI, AHR, MAP3K7, SOBP, TMEM268, GTPBP10, GAS1, TJAP1, C9orf78, MAPKAP1, PRRG1, CITED2, CCDC71L, SLC25A37, ZNF292, AGPAT5, QKI, FAM120B, ZBTB33, RANBP6, CDK14, CLCN5, C8orf33, MTM1, NCOA7, SQLE, ZNF316, FSD1L, ELOVL4, FAM110B, LMBRD1, PUS7, ZFAT, NFIL3, DENND11, SCML2, TACC1, RUNDC3B, MOSPD1, ZNF273, ZNF34, PPP1R14C, RB1CC1, VIRMA, SLC7A2, MOSPD2, CEP57L1, FAM220A, SPMIP4, CALD1, LHX2, TENT5A, PIP4P2, SNTG1, FOXO4, PEX7, BRCC3, ZBED8L, HEBP2, CHIC1, HSF1, TNS3, ZNF451, RBAK, SEPTIN6, PDP1, ABCA2, PLEKHA8, PKN3, PLPP5, OTUD6B, L3MBTL3, CLN8, TTYH3, RBM12B, CNTNAP2, CPNE3, CEP78, ZNF189, AP3M2, FIGNL1, PWWP3B, DCAF10, PGAP4, TGFBR1, BPNT2, ZNF318, ZNF680, LCA5, RABL6, CAV2, SH3BGRL2, ZNG1A, TTLL11, SETX, RAD23B, RMDN1, BARX1, ERCC6L2, NAP1L2, CEP85L, ENPP1, SGK1, ZFX, PHIP, UST, HIVEP2, GPM6B, BRD3OS, TBC1D31, TMEM68, DDHD2, ZNF41, PHF20L1, NIPSNAP3A, KCTD9, ERLIN2, AKAP9, HOXA9, ARHGAP18, DPH7, ZSCAN25, TMEM47, ASB6, PHKA1, RIC1, NCS1, KPNA5, POPDC1, ZFTRAF1, PTPN3, SPIN3, NUDT11, NFE2L3, CREB5, CDK19, ZNF275, FAXC, AGTPBP1, TAF2, FAM199X, CASP2, SHPRH, KBTBD11, SRPK2, KHDRBS3, MEGF9, SMIM8, PEX3, DST, UTP23, MTERF1, SPTLC1, SESN1, EIF1AX, USP27X, FZD6, POM121C, DPY19L1, OSTF1, CXorf38, EYA4, ELAVL2, JRK, NIPSNAP3B, ROR2, CASP8AP2, ASPH, IGF2R, SYNJ2, ELAPOR2, DNAJB9, ABL1, ARHGAP39, JPH1, TLE4, PLEKHF2, FZD3, OXR1, MSANTD3, ZBTB10, ASCC3, DENND3, VCP, HOXA13, COG5, NDRG1, PODXL, LSM8, REV3L, GEMIN8, TMEM250, KLF10, FUBP3, GPR107, OGFRL1, SLC18B1, SCML1, DENND2A, OSGIN2, CILK1, ZNF623, ZNF75D, YWHAG, TMEM181, NRARP, UBR5, MDFIC, GPC3, ZBTB5, CENPP, KAT6A, SCRIB, AFDN, GRB10, BACH2, TYW2, TGS1, SLC60A2, ADCY1, NALF2, TRA2A, SP4, KMT2C, SPAG1, ZNF786, FHL1, CEMIP2, KLF4, DOCK5, PCMTD1, RMI1, PNMA6A, MRPL15, AGAP3, CDC14B, LPAR1, FOXO3, PPP1R9A, MSANTD3-TMEFF1, ALDH1B1, MAP3K4, TMEM74, FBXO10, IBTK, LRP12, E2F5, BEND3, TPST1, MID1, GNA12, SLC37A3, ZNF655, SLC45A4, CARD19, ARID1B, ATP6V1C1, SYNCRIP, HS6ST2, DOLK, RTL8A, ME1, GPR63, AK3, PDCD2, SNX10, LMTK2, PPP1R26, RASA4, GTF3C4, DDX31, RNF170, CACNA2D1, ATRX, AGFG2, POMK, PURB, YIPF3, SAPCD2, TCEA1, MLLT3, THAP5, PTPN12, HAUS6, GOPC, AVL9, LRRC1, TRPS1, UTRN, RCL1, ERP44, GNAQ, XIAP, PRXL2C, ZNF7, FZD1, ATP11C, CHMP7, FAM135A, MICU3, MSL3, CPSF1, NUP205, ZKSCAN1, VKORC1L1, ARL4A, CRISPLD1, SMARCA1, RFK, USP9X, GLI3, C1GALT1, OGDH, TMED4, CHST12, SNAPC3, EPB41L4B, WASF1, RSBN1L, UNC13B, LRRC61, TRMT11, TAX1BP1, LONRF3, FAM91A1, TES, TMEM168, LATS1, NUDCD1, NKRF, RECK, ZNF658, AGO2, MYORG, ZBTB34, DYNLT3, ALG2, ZBED1, ZNF395, APTX, KDM7A, ZNF800, MYBL1, TOR1B, HYCC1, PTP4A1, ZNF117, NCAPG2, IFT56, ZBTB6, ASAP1, PPP1R35, SEC16A, SLC25A40, AGPAT2, TMEM106B, ZDHHC14, SLC25A32, FAM3C, ANKS6, EXTL3, PDE7A, RBM33, IL13RA1, ZNF182, ENPP4, DMD, KRABD3, OSTM1, HIP1, NCOA2, PHF10, GSR, MMS22L, RRAGA, EPHA7, ZC2HC1A, ESCO2, HERPUD2, GTPBP2, ZNF398, MTCL3, MYO6, VPS13B, HTATSF1, PMPCB, WDR44, ZNF250, DOLPP1, ABHD17B, NEFM, TRIQK, ACER2, DOP1A, EPDR1, ZDHHC2, NBDY, MTUS1, CEBPD, SLC9A6, MTDH, SH2D4A, SMC5, TEX10, TRIM14, ZFPM2, ZXDB, PLS3, SYTL4, NAPEPLD, NDUFB9, MYC, ZNF484, TIGD5, DUSP9, MED14, HOOK3, NSD3, YAE1, ADAM22, AHI1, C6orf120, DIPK1B, POLA1, BAZ1B, KMT2E, ANKRD18B, MDN1, PMS2, POU3F2, RC3H2, TRIM24, URGCP, AASS, PON2, GK, ISCA1, RRAGD, ST3GAL1, TM2D2, SAMTOR, LRCH2, ZNF251, TBL1X, AMOT, KIAA1958, KLHL13, CDC5L, UBXN2B, PHF3, ZNG1E, ZNF736, TRIB1, DMTF1, FOXP2, PNPLA8, KIAA1549, NUP42, KIF27, SLC2A12, ZNF12, AKAP12, TSC22D3, SPIN4, AMER1, CHD7, TMEM67, ZNF618, CNTRL, TBX18, RNGTT, PRKX, FAM219A, CDC37L1, SPIN2B, TCAF1, F8A2, DSCC1, SLC9A7, SNX16, FBXL4, RP2, TEX15, TUSC1, PRPS2, PIGO, YIPF6, SRSF12, LAMP2, NOL8, MAFK, AUTS2, PALM2AKAP2, CD2AP, CARNMT1, ACTB, CDC50A, ZFAND1, THAP1, PAXIP1, TNRC18, TXLNG, MBTPS2, NR6A1, PLAGL1, GATA4, RRS1, TMEM65, ZFP37, PTAR1, DCBLD1, CDK13, ZNF449, FDFT1, HDAC6, TLE1, PAQR8, FAM86B2, SMIM10, HILPDA, TWIST1, IKBKB, RBM48, BAG2, MAP7D3, ZNF711, FNTA, MID2, FBXW2, CYB5R4, KCNQ5, RSPH3, KRIT1, ZNF517, KDM4C, OSBPL3, DLG3, AMMECR1, NKX3-1, TTF1, KRABD4, CYTH3, PGM3, FAM20C, SDC2, ERMP1, QSOX2, ANKRD6
Column: 41467_2025_57490_MOESM7_ESM.xlsx-4-TNS3

Paper: PMC12102168 (part 3 of 3)
